Paper: PMC4595775
Source: Rummagene, which extracts columns of genes from supplementary tables. Genes are given as human symbols even where the study used another organism, and not in the table's order.

Column: fimmu-06-00517.nxml--Mediator
Caption: leukocytes in a Type II hypersensitivity response would potentially include B-cell activating factor (BAFF), IL-**1**  Cytokines, chemokines, and soluble mediators in CNS hypersensitivityBAFFIL-1IL-6TNFαType I IFNCXCL1CXCL10ROS/RNSCXCL13CCL2CCL11
Genes (8): CCL11, CCL2, CXCL1, CXCL10, CXCL13, IL1B, IL6, TNFSF13B
